Paper: PMC8040889
Gene lists read by software from the paper's tables and supplementary files (Rummagene). Names were converted to human gene symbols, whatever the organism studied; row order is not kept.

Column: jcav12p2912.nxml--Gene_markers
Caption: act a vital part in the tumor environment and affects prognosis of cancer patients 2**3**  Correlation analysis between ADPRH expression and related markers of immune cells using data in TIMER databasePurityPCD8ACD8BCD45CD3DCD3ECD2CD19CD79ACD27CD20CD14CD115 (CSF1R)CCL2CD68IL10INOS (NOS2)CD80IRF5IL6CD64 (FCGR1A)CD163CD206VSIG4MS4A4ACD66b (CEACAM8)CD11b (ITGAM)CD15KIR2DL1KIR2DL3KIR3DL1KIR3DL2CD56CD335 (NKp46)BDCA-1 (CD1C)BDCA-3 (CD141)BDCA-4 (NRP1)CD123CD11c (ITGAX)T-bet (TBX21)STAT4STAT1GATA3STAT6IL13BCL6IL21STAT3IL17AFOXP3CD25CCR8STAT5BPD-1 (PDCD1)CTLA4LAG3TIM-3 (HAVCR2)
Genes (42): BCL6, CCL2, CCR8, CD14, CD163, CD19, CD2, CD27, CD3D, CD3E, CD68, CD79A, CD80, CD8A, CD8B, CTLA4, FOXP3, FUT4, GATA3, IL10, IL13, IL17A, IL21, IL3RA, IL6, IRF5, KIR2DL1, KIR2DL3, KIR3DL1, KIR3DL2, LAG3, MRC1, MS4A4A, NCAM1, OCA2, PTPRC, STAT1, STAT3, STAT4, STAT5B, STAT6, VSIG4
